Paper: PMC9114307
Source: Rummagene, which extracts columns of genes from supplementary tables. Genes are given as human symbols even where the study used another organism, and not in the table's order.

Column: fcvm-09-868934.nxml--Unnamed_0
Caption: a decrease in lesion size in mice due to the reduced VSMC migration (45) (**Table 2**)  Targeting chemokines as therapeutic treatments in vascular remodeling and CVDCCL2CCL5CCL19/CCL21CXCL10CXCL12CXCL16CX3CL1
Genes (6): CCL2, CCL5, CX3CL1, CXCL10, CXCL12, CXCL16

Column: fcvm-09-868934.nxml--Unnamed_1
Genes (9): CCR1, CCR2, CCR3, CCR5, CCR7, CX3CR1, CXCR3, CXCR4, CXCR6
